Gene lists read by software from the paper's tables and supplementary files (Rummagene). Names were converted to human gene symbols, whatever the organism studied; row order is not kept.

Genes (5): PLPP3, GPAT3, GPD1, AGPAT1, PLD1
Column: 12870_2026_9043_MOESM2_ESM.xlsx-Sheet1-gene_name

Paper: PMC13591828
